Paper: PMC9365118
Gene lists read by software from the paper's tables and supplementary files (Rummagene). Names were converted to human gene symbols, whatever the organism studied; row order is not kept.

Column: ijgm-15-6485.nxml--Genes
Caption: indicated that the methylation of these genes was related to the expression of IGFBP5 (**Table 4**)  The Methylation Level of IGFBP5 is Correlated with Co-Expressed GenesIGFBP5SPP1IGF1IGF2FAM20CLTBP1
Genes (6): IGFBP5, LTBP1, SPP1, IGF2, FAM20C, IGF1
